Paper: PMC9836983
Source: Rummagene, which extracts columns of genes from supplementary tables. Genes are given as human symbols even where the study used another organism, and not in the table's order.

Column: 13353_2022_Article_736.nxml--Gene
Caption: quantity. The forward and reverse primer sequences for these genes are presented in Table **2**  Forward and reverse primer sequencesDNMT1HDAC1JHDM1DESDPBGD
Genes (5): DNMT1 ESD HDAC1 HMBS KDM7A
